Paper: PMC7886678
Source: Rummagene, which extracts columns of genes from supplementary tables. Genes are given as human symbols even where the study used another organism, and not in the table's order.

Column: fbioe-08-610506.nxml--Primer
Caption: and EcoRI, respectively, were used to amplify pal-wt. All primers used are shown in **Table 1**  Primers used in this studyF1R1F2R2F3R3F4R4F5R5F6R6F7R7
Genes (8): F7, CD1D, CD1A, ATP5PF, F2, CD1C, F5, F3
